Source: Rummagene, which extracts columns of genes from supplementary tables. Genes are given as human symbols even where the study used another organism, and not in the table's order.

Genes (7): ENG, ABCC8, CD1A, ACVRL1, MDN1, KCNJ11, TRAF3IP2
Column: 44318_2024_227_MOESM1_ESM.pdf-5-Gene

Paper: PMC11535423
